Paper: PMC11530062
Source: Rummagene, which extracts columns of genes from supplementary tables. Genes are given as human symbols even where the study used another organism, and not in the table's order.

Column: pone.0311565.s004.pdf-0-Unnamed_2
Genes (6): NIPA2, GOLGA6L1, CYFIP1, TUBGCP5, OR4N4, OR4M2

Column: pone.0311565.s004.pdf-0-Unnamed_5
Genes (6): GOLGA8R, GOLGA8T, GOLGA8H, CHRFAM7A, TJP1, GOLGA8J

Column: pone.0311565.s008.xlsx-Sheet1-Gene
Genes (20): KLF4, MAGEL2, CHRNA7, HERC2, CYFIP1, TUBGCP5, LIN28A, FGF4, GAPDH, GABRG3, SNRPN, ZFP42, GABRA5, NDN, NANOG, SOX2, PAX6, GABRB3, UBE3A, MKRN3

Column: pone.0311565.s009.xlsx-Grubbs_Test-Unnamed_0; pone.0311565.s009.xlsx-StDev_Calc-Unnamed_0; pone.0311565.s009.xlsx-qPCR_Analysis_Cell_Type-Unnamed_2; pone.0311565.s009.xlsx-qPCR_Analysis_to_WT_ESCs-Unnamed_2
Genes (21): MAP2, GABRG3, PAX6, UBE3A, MKRN3, LIN28A, TUBGCP5, ZFP42, MAGEL2, SOX2, KLF4, NANOG, GABRA5, GAPDH, CYFIP1, GABRB3, HERC2, FGF4, CHRNA7, NDN, DLG4

Column: pone.0311565.s009.xlsx-Error_Calculation-Unnamed_0; pone.0311565.s009.xlsx-For_R_Cell_Type-Gene; pone.0311565.s009.xlsx-For_R_to_WT_ESCs-Gene
Genes (20): TUBGCP5, ZFP42, SOX2, LIN28A, MAGEL2, HERC2, NANOG, GABRB3, MAP2, UBE3A, KLF4, CHRNA7, CYFIP1, FGF4, DLG4, PAX6, GABRA5, NDN, MKRN3, GABRG3

Column: pone.0311565.s012.xlsx-Instructions-Unnamed_2
Genes (6): CCNA1, BRCA1, CDH1, CDH13, CCND2, ADAM23
